Gene lists read by software from the paper's tables and supplementary files (Rummagene). Names were converted to human gene symbols, whatever the organism studied; row order is not kept.

Genes (579): TUBB2B, ATP2A2, KANK1, ALDH3A2, PAX8, VRK1, SGSH, ALG13, TGFBR1, CDON, ERCC8, NR2F1, INPP5E, BRWD3, TGFBR2, SMPD1, NDUFS1, HIVEP2, SOBP, RAB40AL, PACS1, HEXA, SLC6A1, IKBKG, ADNP, TCF4, IDUA, JAM3, ZIC2, PGK1, SNAP29, TBCE, MYCN, NDUFV1, MCPH1, DNM1, ALX4, ARFGEF2, PDHA1, RAB3GAP2, KCNJ10, EEF1A2, RAI1, PEX5, HDAC4, CCDC78, BTD, TBC1D24, CAMTA1, WAC, MAP2K2, RPGRIP1L, SYNE1, TIMM8A, HSD17B10, ADK, PQBP1, MANBA, ACTG1, CRPPA, SMARCA2, KCNC3, AIMP1, PIK3R2, NDUFA12, ROGDI, SIL1, SMARCA4, ABCC9, RPS6KA3, PORCN, ARSL, HCFC1, IQSEC2, ZEB2, PLP1, GATM, KRAS, D2HGDH, AVPR2, PCDH19, GABRA1, GPRIN1, GLI2, STT3A, ACSL4, DCX, ARID1A, SPG11, GK, DPAGT1, CNTNAP2, KAT6B, PEPD, COX15, TGIF1, SLC7A7, MCOLN1, EMX2, SUCLA2, OFD1, SURF1, EXOSC3, BBS5, SMARCC2, RAD21, ASPM, HRAS, GPHN, SATB2, KMT2A, GRIA3, GLI3, MKKS, SLC35A2, NDUFS7, RAB18, KIF7, SC5D, SOX2, IGBP1, MTRR, DKC1, MYO5A, MYT1L, DNAJC19, SDHA, ATP7A, SUOX, SLC25A15, DNMT3A, PDSS1, NTRK1, TBR1, FTO, MYH9, EIF2AK3, FGD1, BCKDHB, BBS4, PRPS1, DDX3X, IL1RAPL1, ASPA, GAD1, NDUFS4, TAT, ETHE1, ST3GAL3, PAFAH1B1, ASH1L, ATP1A2, SIX3, CUL4B, CBS, THRB, DDHD2, AMT, IDS, FOXP1, CRBN, COG6, FKTN, WDR62, SOX5, DBT, ASL, SHANK2, BUB1B, NLGN4X, KCTD7, CHD7, KIF5C, BCOR, FGFR3, AP4E1, HEXB, AP4B1, C12orf57, NEDD4L, AGA, KANSL1, ATP6V0A2, YY1, ARID1B, KDM5C, WDR19, AMER1, SETD5, NLRP3, CHAMP1, KDM1A, DLG3, DHTKD1, CTDP1, MEF2C, UBE3A, FOXG1, DNMT3B, ZNF592, ALDH4A1, FGFR2, SLC6A8, CLN3, SALL1, RBM10, CTCF, TTC8, SOX10, CLN8, ERLIN2, EFTUD2, NAGLU, TSEN54, GFAP, RIT1, EZH2, ERCC3, ADGRG1, ITPR1, FH, ZNF41, TUBGCP6, KMT2D, TMEM67, IGF1, PTEN, DMPK, UBE3B, WDR45, MMAA, ATRX, NHS, NSD1, GAMT, HUWE1, ZDHHC15, ZBTB18, KCNT1, ABHD5, BRAF, ACOX1, BBS2, EBP, ACVR1, RTEL1, KIF11, CTSA, ORC1, NALCN, MAP2K1, HLCS, GPC3, PEX13, B3GLCT, SCN2A, PEX7, TUSC3, ANO10, ALG3, ANKRD11, VLDLR, LAMA1, SRCAP, NSUN2, PTPN11, THOC6, GALT, VPS13B, SHANK3, CTSD, CA2, CREBBP, MMUT, GRM1, RAF1, CC2D2A, GLDC, ALG2, GJC2, MAN2B1, HPD, PC, FBN1, FGFR1, SMAD4, ARX, TRAPPC9, MAGT1, PEX12, GNAO1, TUBA8, NDUFS3, NDST1, HESX1, POLR3A, PHF6, USP9X, BBS9, GM2A, LRPPRC, POMT2, CPLANE1, GNPAT, ADAT3, PANK2, SYN1, OTC, DEAF1, BLM, AP4M1, ERCC6, BSCL2, PCNT, ATR, ALG1, SYP, DLD, SRD5A3, OCRL, EP300, MVK, SLC9A6, MMACHC, MECP2, NAGA, LINS1, HHAT, KMT2C, ZNF711, AK1, PMM2, GRIN2A, LAMP2, NDUFS2, SOS1, NSDHL, CA8, SHH, CEP290, SHROOM4, AKT3, TMEM237, NFIX, CCBE1, ABCD1, SLC6A3, UPF3B, AUTS2, STRA6, TSC2, B4GALT7, SHOC2, MAGEL2, PRODH, NLGN3, CTNNB1, TWIST1, DMD, TRIO, SMS, GNS, MID1, DPYD, POMGNT1, NIPBL, NDUFA1, BCKDHA, LRP2, MCCC2, PIGT, SMC3, GCSH, ADSL, SERAC1, ZNF81, ALG12, CC2D1A, FLNA, GUSB, KDM6A, SLC4A4, NEU1, GATAD2B, MED17, FMR1, NRXN1, AP4S1, ZFYVE26, PNKP, PNP, EHMT1, MCCC1, STT3B, KCNJ11, ACTB, FRAS1, KIRREL3, MLYCD, COQ2, KIFBP, SLC16A2, RARS2, GRIN2B, ACO2, SRPX2, GSS, LARGE1, DHFR, ALDH18A1, PRSS12, NDUFA11, TTI2, XYLT1, NEXMIF, COLEC11, MED13L, PTCH1, MGAT2, AIFM1, BBS10, ARHGEF9, GCH1, ATP8A2, PUS1, PTDSS1, POMT1, SYNGAP1, MBTPS2, CTTNBP2, CHD2, AHI1, PEX1, UBR1, CDKL5, ARHGEF6, SMARCB1, LAMA2, PHF8, SLC35C1, PPP2R5D, PAX6, MTHFR, CDK5RAP2, UBTF, PIGL, HCCS, ANK3, SCN8A, ASXL1, AUH, MOCS2, COL4A1, CYB5R3, ERCC2, L1CAM, PIGV, DPM1, WASHC4, MPDU1, B4GALT1, SLC12A6, TFAP2A, GALE, MED12, STXBP1, PPT1, IER3IP1, PMEPA1, MAN1B1, RAB39B, SMOC1, IFT172, PAX1, NFIA, MAT1A, FTSJ1, HDAC8, PIGN, ZNF674, RELN, SPRED1, POLR3B, NDE1, ZDHHC9, SMARCE1, PHGDH, BBS1, AP3B1, COL4A2, POU1F1, DHCR7, FOXP2, TAF2, HSPD1, DYRK1A, CEP135, BBS12, ARG1, CLCNKB, DYM, DYNC1H1, CASK, GNAS, CLN5, DLG4, SLC6A17, KCNQ2, FKRP, NDP, KIF1A, ZMYND11, NAA10, NKX2-1, POGZ, CLIC2, NDUFS8, RBM28, SLC2A1, COX10, SCN1A, POLG, JAG1, PHIP, SLC17A5, NF1, BCS1L, UPB1, PAH, LARP7, PDE4D, TRMT10A, SPTAN1, MMADHC, PLA2G6, FLVCR1, ATP6AP2, CDH15, MED23, TMEM231, TSPAN7, CERT1, AHDC1, GDI1, AP1S2, HPRT1, SETBP1, L2HGDH, TSC1, HERC2, SMC1A, CEP41, MBD5, MAOA, TUBA1A, AGTR2, PGAP2, CHKB, XPA, BBS7, ADRA2B, AFF2, NPHP1, ARHGEF7, OPHN1, PEX10, CUX2, RAB3GAP1, KCNH1, FUCA1, HCN1, SOX3, NRAS, SCO2, GLB1, COQ8A, UBE2A, ALDH5A1, ALG6
Column: mmc3.xlsx-ID_Gold_Standard_Evidences-GENE_NAME

Paper: PMC9278518 (part 2 of 2)
